Paper: PMC11890993
Gene lists read by software from the paper's tables and supplementary files (Rummagene). Names were converted to human gene symbols, whatever the organism studied; row order is not kept.

Column: zr-46-177-S1.pdf-1-Unnamed_1
Genes (12): RFX2, KIF2B, CHCT1, TTC21A, FSCN3, CFAP61, SLC2A5, ST6GALNAC2, ACRBP, DKKL1, GARIN6, SPATA6

Column: zr-46-177-S1.pdf-1-Unnamed_2
Genes (9): SLC25A1, HMGB4, KLHL10, PPM1J, SPMIP5, SPATA19, TSSK6, YBX2, SPACA4

Column: zr-46-177-S1.pdf-6-OLAH_TF_prediction
Genes (10): BRD2, AR, ASCL1, BCL3, CBX3, BRD4, ATF4, ATF3, BICRA, BMI1

Column: zr-46-177-S1.pdf-6-ACSL6_TF_prediction
Genes (10): ARID4B, ARID2, AR, AGO1, ARID3A, AFF1, ARID1B, AGO2, ARNT, AHR

Column: zr-46-177-S1.pdf-6-OLAH_TF_prediction_1
Genes (10): CEBPA, CREB1, BMI1, BRD4, AMH, CDK9, AR, ATF7, BCL6, ATF2

Column: zr-46-177-S1.pdf-6-TF_prediction
Genes (10): GATA6, PPARG, NR1H2, SP1, BMAL1, RXRA, NR1H3, ESRRA, RXRB, TBL1XR1

Column: zr-46-177-S1.pdf-7-ILF3
Genes (24): KDM5B, KDM2B, KDM3A, KLF6, JARID2, IRF2, KDM6B, KDM4B, KLF9, KLF1, IRF1, KLF11, IRF4, JUND, KLF16, KAT7, KLF5, INO80, KAT8, JUN, KDM1A, JUNB, KLF4, KDM6A

Column: zr-46-177-S1.pdf-7-ZBTB11
Genes (10): ZNF384, ZSCAN22, ZBTB40, ZBTB7A, ZNF75A, ZHX2, ZFHX2, XK, ZBTB33, ZEB2
